Paper: PMC6054472
Gene lists read by software from the paper's tables and supplementary files (Rummagene). Names were converted to human gene symbols, whatever the organism studied; row order is not kept.

Column: v1.xml-TABLE_5-Gene
Genes (13): APC, COL3A1, MEN1, MUTYH, NF2, PTEN, RB1, RET, RYR2, STK11, TP53, VHL, WT1
